Paper: PMC11375334
Gene lists read by software from the paper's tables and supplementary files (Rummagene). Names were converted to human gene symbols, whatever the organism studied; row order is not kept.

Column: CAM4-13-e70180.nxml-TABLE_2-Cluster
Genes (7): C2 C3 C4A C5 C6 C7 C9
